Source: Rummagene, which extracts columns of genes from supplementary tables. Genes are given as human symbols even where the study used another organism, and not in the table's order.

Genes (8): CD14 CD33 NCAM1 IL3RA CD163 KIT FUT4 MPO
Column: v1.xml-Table_2-Patient

Paper: PMC4476069
